Paper: PMC9748722
Source: Rummagene, which extracts columns of genes from supplementary tables. Genes are given as human symbols even where the study used another organism, and not in the table's order.

Column: LSA-2022-01658_Supplemental_Data_1.xlsx-interferome-Search_Conditions; LSA-2022-01658_Supplemental_Data_1.xlsx-interferome-Unnamed_1
Genes (47): ACSL1, APOC1, ASPH, CAMP, CD200R1, CELF2, CFH, CFHR1, CLEC5A, CST7, CTSD, DOCK10, FKBP5, HBA1, HBA2, HBB, HEXB, HNRNPLL, IFIT5, ITGB1, LAP3, LDHB, LGALS3BP, MARCKSL1, MKI67, MOB3A, MORC3, MORF4L2, NASP, OAS2, PDLIM2, PHACTR3, PILRA, PRTN3, PYROXD2, SAA1, SAA2, SAA2-SAA4, SAMSN1, STX10, TAF10, TPP1, TPST1, TXNIP, UBE2J1, VNN2, ZMIZ2
